Gene lists read by software from the paper's tables and supplementary files (Rummagene). Names were converted to human gene symbols, whatever the organism studied; row order is not kept.

Genes (14): HDAC8 ADRB1 PDE5A FABP4 ACE MMP13 ESR2 SRC GRIA2 CDK2 BRAF PLK1 DRD3 ESR1
Column: v1.xml-Table_1-DUD-E; v1.xml-Table_5-Target; v1.xml-Table_6-Target

Genes (15): DOCK6 CDK2 BRAF ESR1 MMP13 ADRB1 GRIA2 SRC ESR2 PLK1 HDAC8 DRD3 ACE PDE5A FABP4
Column: v1.xml-Table_3-Target; v1.xml-Table_4-Target

Paper: PMC5872818
